Paper: PMC11850917
Source: Rummagene, which extracts columns of genes from supplementary tables. Genes are given as human symbols even where the study used another organism, and not in the table's order.

Column: 41598_2025_91460_MOESM1_ESM.docx-0-Name
Genes (8): GSDMD, NLRP3, SPP1, CCL2, IL18, GAPDH, ITGB1, CD44

Column: 41598_2025_91460_MOESM1_ESM.docx-1-Name
Genes (7): NLRP3, CCL2, CD44, ITGB1, GAPDH, SPP1, IL18
